Gene lists read by software from the paper's tables and supplementary files (Rummagene). Names were converted to human gene symbols, whatever the organism studied; row order is not kept.

Genes (15): MMP10, MMP13, MMP14, MMP15, MMP16, MMP17, MMP2, MMP20, MMP23B, MMP24, MMP28, MMP3, MMP7, MMP8, MMP9
Column: life-13-02062.nxml--MMPs_Name
Caption: metalloproteinases (MMP-12, MMP-19, MMP-21 and MMP-28) [109,110,111,112]. The functions of MMP’s are presented in **Table 3**  MMP’s functionsMMP-1MMP-2MMP-3MMP-7MMP-8MMP-9MMP-10MMP-13MMP-14MMP-15MMP-16MMP-17MMP-19MMP-20MMP-23MMP-24MMP-25MMP-28

Paper: PMC10608618
